Source: Rummagene, which extracts columns of genes from supplementary tables. Genes are given as human symbols even where the study used another organism, and not in the table's order.

Genes (198): ACAD11, ACTG2, AP2A2, AP2M1, ATP5F1A, ATXN2L, BCL11B, BRIX1, C1QBP, CAD, CCDC137, CKMT1A, CMSS1, DAP3, DDX17, DDX27, DDX31, DDX41, DDX47, DDX50, DDX54, DDX56, DHX30, DHX57, DNAJA3, EBNA1BP2, EIF2S2, EIF2S3, EIF4A1, EIF4A3, EIF6, ELAVL1, ERI1, EXOSC1, EXOSC10, EXOSC2, EXOSC4, EXOSC5, EXOSC6, EXOSC7, EXOSC8, EXOSC9, FBL, FBXW11, FCGBP, FMR1, FN1, FTSJ3, G3BP1, G3BP2, GAPDH, GLYR1, GNL2, GNL3, H4C1, HBA1, HNRNPA0, HNRNPA1, HNRNPA3, HNRNPC, HNRNPDL, HNRNPH1, HNRNPU, HNRNPUL1, HSPA4, IGF2BP2, ILF2, ILF3, INPP4B, INTS8, KRR1, LYAR, MOV10, MRPL46, MRPS22, MRPS23, MRPS34, MRPS7, MTDH, NAP1L1, NHP2, NIFK, NSA2, NUFIP2, NXF1, P3H1, PABPC4, PARP1, PCBP1, PES1, PGAM5, PLRG1, POLRMT, PPP1CC, PRDX1, PRKRA, PRMT1, PRRC2A, PSMA6, PTGR3, RACK1, RALYL, RBM28, RBM39, RBMX, RCL1, RPA2, RPF2, RPL10A, RPL12, RPL13A, RPL15, RPL17, RPL18A, RPL19, RPL23A, RPL34, RPL36A, RPL37A, RPL5, RPL7L1, RPL9, RPLP2, RPS10, RPS11, RPS12, RPS13, RPS14, RPS15, RPS16, RPS17, RPS18, RPS19, RPS2, RPS20, RPS23, RPS24, RPS25, RPS27, RPS27A, RPS3, RPS3A, RPS4X, RPS7, RPS9, RRP1, RRP15, RRS1, RUVBL1, S100A7, SERBP1, SFPQ, SLC25A6, SND1, SNRPA, SNRPE, SRP14, SRPK2, SRSF1, SRSF10, SRSF5, SRSF6, SRSF7, SSB, STON2, SULT1C2, SUPT16H, SYNCRIP, TAF15, TAGLN2, TBL2, TBL3, TCOF1, TDRD3, TOP1, TPM2, TRA2A, TRIM26, TRIM71, TRMT1L, TSLIG3A, TSR1, TUBA1A, TUBB3, U2AF1, U2AF2, UPF3B, USP10, VAPA, VAPB, VIM, WDR5, XRCC6, YBX1, YTHDC2, YTHDF1, YTHDF2, ZFP91
Column: 41422_2018_113_MOESM1_ESM.xlsx-Table_S8-Table_S8_PRRC2A_and_YTHDF2_interaction_proteins
Caption: rich coiled-coil 2 C were potential m6A binding proteins (Fig. 1a–c, Supplementary information, Fig. **S1**)  Supplementary information, Table S1-S10

Genes (297): ABCB7, ABCF2, ACACA, ACACB, ACADM, ACOT8, ACSBG1, ACTR2, AFF4, AGPAT1, AGTPBP1, AIFM1, AKAP9, ALB, ALDH1A3, ALDH1B1, ALDH2, ALDH8A1, ALG1, ARAF, ARF4, ARL1, ASAP2, ASB7, ATP1A1, ATP1A2, ATP1A4, ATP2A2, ATP4A, ATP5F1A, ATP5F1B, ATP5MF, ATP8B3, B3GALNT2, BAG2, BRSK2, CAD, CALU, CCT3, CCT4, CDIPT, CDK17, CEP89, CFAP54, CNIH4, CNOT1, CNOT9, COL1A1, COPB1, COX5A, CSE1L, CYP2C18, DAPK1, DCTN1, DDB1, DDOST, DDX20, DDX39A, DDX5, DHCR7, DNAJA1, DNAJA2, DNAJA3, DNAJA4, DNAJB6, DNM1, DNM3, DPM1, DSP, EARS2, EEF1A2, EEF1G, EIF4A2, ELL2, EMD, ERAL1, ESYT2, ETFA, EXOC2, EXOSC9, FAF2, FAM47A, FANCI, FAR1, FARSA, FASTKD5, FLG2, FMR1, GALK1, GCDH, GCN1, GCSAM, GEMIN4, GFAP, GNL3, GRWD1, GSS, GTF3C4, H2AZ1, H3-5, H4C1, HACD3, HAX1, HBA1, HEXB, HIGD1A, HNRNPC, HNRNPCL1, HNRNPD, HNRNPF, HNRNPH1, HNRNPH2, HNRNPK, HNRNPM, HRNR, HSD17B12, ICMT, IGF2BP1, IL23R, ILF2, IMPACT, IPO4, IPO7, IPO9, IRAK1, IRS4, JUP, KIAA1614, LBR, LCT, LMO7, LYRM4, LYZ, MAD2L1, MCM3, MMS19, MROH6, MRPL10, MSH2, MSH6, MTOR, MYBBP1A, MYPN, NAMPT, NAP1L1, NCF2, NDUFS2, NNAT, NPEPPS, NSMCE3, NTPCR, NUP205, NUP93, OSMR, OXNAD1, P2RY13, PALLD, PCBP1, PCBP2, PCDHGA12, PCDHGB3, PCNA, PDK3, PELO, PHACTR1, PHGDH, PIGT, PIP, PKD1L1, PLCZ1, POLR2B, POP1, PPP6C, PPP6R3, PRDX1, PRKDC, PRMT5, PRPF8, PRRC2A, PSMB8, PSMD3, PTDSS1, PTPN1, PYCR2, RAB15, RAB33B, RAB37, RAB39A, RAB39B, RACK1, RAF1, RALY, RAN, RASIP1, RBBP4, RBFOX2, RBM14, RCN2, RNGTT, RPA1, RPL11, RPL12, RPL23, RPL24, RPL3, RPL38, RPL9, RPLP0, RPN1, RPN2, RPS10, RPS11, RPS13, RPS14, RPS15A, RPS16, RPS17, RPS18, RPS19, RPS2, RPS20, RPS25, RPS27, RPS27A, RPS3, RPS3A, RPS4X, RPS4Y1, RPS5, RPS6, RPS9, RUVBL1, RUVBL2, SAMHD1, SCAMP3, SCO2, SEC31A, SEC61A1, SETX, SFXN4, SIPA1L2, SLC1A5, SLC25A10, SLC25A11, SLC25A12, SLC25A13, SLC25A18, SLC25A3, SLC25A4, SLC25A5, SLC25A6, SLC3A2, SNED1, SPATA1, SPTBN2, SPTLC1, SSBP1, SSR3, SSR4, ST6GAL2, STT3A, SZT2, TANC1, TCP1, TECR, TELO2, THOC7, TIMM50, TM9SF3, TMED10, TMEM132E, TMEM165, TMEM177, TMEM33, TNPO1, TNS2, TOP2B, TRIP13, TRPV5, TUFM, UACA, UCK2, UNC45A, USP17L7, UTS2, WDR77, XPO1, XPOT, XRCC6, YIPF5, YTHDF1, YTHDF2, YWHAE, YWHAH, ZNF292, ZNF469, ZNG1F
Column: 41422_2018_113_MOESM1_ESM.xlsx-Table_S8-Unnamed_2
Caption: rich coiled-coil 2 C were potential m6A binding proteins (Fig. 1a–c, Supplementary information, Fig. **S1**)  Supplementary information, Table S1-S10

Paper: PMC6318280
